Paper: PMC10999581
Source: Rummagene, which extracts columns of genes from supplementary tables. Genes are given as human symbols even where the study used another organism, and not in the table's order.

Column: DataSheet_1.docx-0-siRNA_sequence_and_PCR_primer_sequence
Genes (7): CD163 CD44 CD86 GAPDH IL10 IL6 MRC1
